Paper: PMC8543878
Gene lists read by software from the paper's tables and supplementary files (Rummagene). Names were converted to human gene symbols, whatever the organism studied; row order is not kept.

Column: 12931_2021_1860_MOESM1_ESM.xlsx-IPF_vs_Control_somalogic_differ-EntrezGeneSymbol
Caption: Using cutoffs of **1**  Additional file 1. Differential protein expression in plasma of IPF patients compared to healthy controls
Genes (1215): GAPDH, UBE2L3, BIRC7, IL17RA, ROR1, LGALS3, ITIH4, MMP7, C5, VEGFD, NUDCD3, CTSB, NSFL1C, PSMD7, CAT, LILRB1, AMIGO2, LTF, EPHA3, NID1, ERAP1, EFNA5, CEBPB, FGF7, IL2, USP25, JAG1, DKK3, SCARF2, PRKCD, TMPRSS15, TNFRSF21, SORCS2, MICB, IL18R1, C9, S100A6, BMP10, SRC, RSPO3, CTLA4, CA9, AGT, YWHAQ, GP1BA, TNFSF15, APOE, CDNF, TYK2, COTL1, DSC2, SERPINE1, HAT1, CSF3R, DYNLRB1, FST, CCL1, ENTPD5, IL4, MAPKAPK5, CADM1, TP53, SERPINC1, MSTN, MFGE8, CST3, SCARF1, CAMK1, LDHB, CXCL5, WFIKKN2, IL10RB, EPHA1, IFNGR1, STC1, CHST15, KLK6, TNNT2, PTGS2, CCL27, TFF2, GPC6, ALCAM, FLRT1, LTA4H, GDF2, GCG, CRK, PAK5, EFEMP1, ANP32B, LRRTM1, MRC2, SOD3, BSG, F7, MAPKAPK3, SLC25A18, F11, SNX4, KIF23, PLA2G7, PDGFC, CALR, RNF43, IL1A, CHST2, LBP, SGTA, IL22, SET, IL18RAP, CD80, CNTN4, F2, AFM, CD209, KREMEN2, GZMA, ISLR2, EPS15L1, FABP3, REG4, CD300C, BGLAP, KLRF1, MMP14, PF4, IL22RA2, SERPINE2, RPSA, HGF, PTPN6, IL4R, CDH6, CYP3A4, NLGN4X, ADM, FAM107A, SH2D1A, JAM3, GDNF, SLITRK1, CCL8, DYRK3, LGALS8, CCL4L1, FETUB, WFIKKN1, PFDN5, DBNL, RAC3, ADGRE2, PAFAH1B2, IL15RA, POMC, CDKN1B, SPOCK2, APOD, TGFBR3, EIF4EBP2, PGLYRP1, CNTN5, TNNI2, SCARB2, NPPB, TNFRSF14, IL2RA, DSC3, CD5L, HSPD1, LRIG3, MMP9, COLEC11, FGF2, SECTM1, CYCS, IL25, PDE11A, CRP, PPID, GCKR, HHLA2, IL17A, IFNL1, ACY1, RGMB, RPS7, STAT6, KLK13, TIMP1, LAYN, GDF9, TNFRSF17, ANGPT4, ASAH2, CCL18, TFPI, CSRP3, LGALS9, AMN, ENO2, FAM3B, VSIR, STAT3, CD59, TEK, HJV, PDCD1LG2, TKT, STAT1, EGF, ENTPD3, FCER2, FAS, ICOS, XCL1, SPON1, PRKCI, PAPPA, GAS1, APCS, CA1, ABL1, CD163, MICA, NAMPT, NOG, S100A12, LILRB2, DKKL1, LTBP4, GPNMB, FCRL3, CD63, PTHLH, SPOCK1, GFRA1, NCAM1, NRCAM, PDE3A, JAML, SHBG, KRAS, GDI2, CCL19, SNCA, CD22, CD84, STK17B, MDM2, CASP2, PTH, EIF4A3, TNFRSF13C, MSN, A2M, CCL5, CFL1, SMAD3, ERBB4, SST, ZNRF3, MED1, PGD, GPC5, CD244, ERBB2, CD4, UBE2G2, CCL23, OMD, CCL16, SOD2, MAPK11, MDK, MAPK9, AIP, MMP13, PLA2G5, CHST6, BMP7, RXFP1, TNFRSF18, TNFRSF11A, TGFB3, MMP17, CCL3, ADAMTS13, AREG, BCAN, SFN, CA6, IL17F, SELP, GRP, PRKCA, HSPB1, EFNB2, MMP12, IDE, CFP, SLPI, CXCL11, PON1, ING1, IL13RA1, CFH, TNFSF9, CA13, OSM, ISG15, CCL11, ATP5F1B, LAG3, TNFRSF10B, CRLF2, KIR2DL4, CCL20, IL1R2, PSMA6, IGFBP2, IMPDH1, FCGR2A, SNRPF, EPHB4, CXCL16, SIGLEC1, NTN4, NCR2, PES1, SERPINA6, SERPING1, NOTCH2, ICAM5, PDE9A, CHRDL1, PRSS2, ESD, GHR, SERPINA4, DCTN2, CD27, IL13, DLL4, PSMA2, NEGR1, ABL2, EHMT2, SEMA3E, TFF1, IDUA, ULBP2, BRF1, REN, ADAMTS1, DSCAM, H2BC21, CD48, IGF2R, TNFRSF10D, F9, INS, NRXN3, GRAP2, FSTL3, DLL1, CD207, PGAM1, LRRTM3, RETN, NXPH1, ANG, BIRC5, VTA1, SERPINA10, IL7R, CDH3, MPL, OLR1, SEMA6A, C3, LY9, APOB, CD86, C1QBP, TG, CA10, FER, PRDX6, SIGLEC14, SFRP1, LGALS7, THBS1, PRKCG, PIK3CG, BCAR3, MASP1, ANXA1, H1-2, MAPK1, RET, PLK1, CRYZL1, DKK4, PLA2G2E, ACP5, JUN, FYN, PLA2G10, LIFR, ROBO2, GFRA3, WNK3, CXCL6, EPHB6, SELL, ANGPTL4, AKR1A1, MFRP, SERPINF1, BCL2A1, SPHK2, TF, SEZ6L2, CCL25, MRC1, UNC5C, CLIC1, HMGCR, ACE2, TNFSF18, FCGR3B, LGALS4, LCK, PLAUR, CAMK2A, POSTN, CHKB, TNFSF14, LEPR, BMPER, HNRNPAB, MAPK3, YWHAB, YWHAE, ANXA6, BTK, AK1, RAC1, ANXA2, GOT1, GNS, MATK, RAN, HMGN1, LUM, IL34, ADSL, GDF11, LYPD3, SIGLEC6, HPGD, SLITRK5, TSLP, NCR1, EPHA5, FAM107B, FLT3, IL27RA, FGF16, DSG1, BST1, GSTP1, ELANE, PLAU, FRZB, S100A7, CXCL9, MAP2K2, IL12RB1, CCL2, CCNB1, BCL2L2, CASP3, ACP1, HIBADH, IBSP, PROC, PROK1, FLRT2, YES1, CFB, OLFM4, NOTCH3, GSTA3, KIT, H3C1, KNG1, SEMA5A, DIABLO, IFNG, HP, PSPN, FCN2, LCN2, XPNPEP1, SMPDL3A, TGFBI, PPA1, HTRA2, APOL1, TYRO3, HK2, SIRT2, L1CAM, ICAM2, EDA, PRTN3, LGALS2, CD55, MYC, BCL6, RSPO4, ULBP1, HDAC8, SYNCRIP, TNFSF13B, SBDS, EPHA10, NRP1, IL1RAP, CTF1, SOD1, CRIPTO, NRG4, PLCG1, FGF8, FCGR1A, UBC, CD177, PIGR, TPM1, LTA, CD47, EFNB1, TNFRSF1A, SSRP1, PDK1, SAA1, RASA1, CTSG, DDR2, RPS3, RAD51, AZU1, F5, CPE, SMAD2, PRKCZ, TNFRSF8, CXCL10, PSME1, LRPAP1, LYN, LPO, IL6, NGF, KLK8, HSPA1A, C7, GPC3, ICAM1, HNRNPK, SPTAN1, CAMKK1, THBS4, NTRK1, CHEK2, LY86, CDH12, SKP1, CSF1R, ETHE1, PIM1, LMNB1, NACA, FGG, HS6ST1, NAAA, EDAR, LDLR, KEAP1, UBE2N, THPO, IL3RA, CDH15, BPI, STUB1, KLK7, MB, GDF15, FABP1, STIP1, AMH, PGF, CCL7, SERPINA3, GP6, MIF, VCAM1, HCK, CAMK1D, SEMA6B, ICAM3, MAP2K1, GDF5, IFNA7, LRP8, FCAR, ATP5PO, ULBP3, DKK1, IL17RD, CCL15, TPM2, GREM1, SLAMF6, NME1, LCMT1, IL33R, DYNLL1, ALB, RPS6KA3, CNTF, CDH2, SPINT2, PLAT, CAMK2D, NTF3, IL5, AURKB, CNTN2, NME2, SERPINF2, TOP1, FGR, UBE2I, TNFRSF12A, CSNK2A1, DDX19B, TEC, PCSK9, CAMK2B, GRB2, SIRPA, IL36A, CCL17, IL24, H2AC25, TPO, IL1B, SMOC1, EIF5, CD38, S100A9, IL1RAPL2, EFNA2, IGF1R, MAP2K3, COMMD7, P4HB, MST1R, METAP1, AIF1, WNT7A, APP, ARTN, FASLG, CXCL8, PI3, MSLN, ESAM, IL6R, CD33, BDNF, IL1R1, HSD17B1, RGMA, PLXNB2, THBS2, NAPA, ANXA5, CPB2, EDA2R, IL19, ENPP7, PRKCB, VAV1, TGFB1, SPP1, IFNB1, TPSB2, PPBP, IL23R, XRCC6, AFP, LCORL, FAP, CLU, IFNAR1, FAM3D, PECAM1, POR, BMX, PPIE, IL7, PGK1, ADCYAP1, CKM, TNFSF8, FTCD, OCIAD1, IL36R, WIF1, GRK2, TNFRSF10A, HIPK3, IL17RC, UBB, CCN2, CNTFR, IL16, BIRC3, KAT6A, HRG, MAPK8, LRRK2, PYY, ENTPD1, TIMP2, PDGFRB, ANK2, DHH, CLC, NRXN1, PDGFRA, SIGLEC9, DAPK2, UFC1, TFF3, CD36, TGFB2, KLK3, CCN6, PTPN11, CRELD1, PRKCQ, TIMP3, CLEC1B, LMAN2, C1R, KLK4, PDE7A, IL3, TPI1, FABP5, ROBO3, IFNGR2, PDE5A, C2, PRKACA, HSPA8, BGN, LYZ, ASGR1, HDGFL2, AKR7A2, LYVE1, ADAM9, PEX5, FGFR2, CSF2, CXCL1, CD200R1, CCN4, CCL26, BCL2L1, FGF17, SUMO3, F3, ENO1, CLEC11A, IGFBP4, IL20, PPIF, H2AZ1, PTN, NCK1, CST4, TLR4, TIE1, TBP, ICOSLG, MAP2K4, FCGR2B, LTBR, TXNDC12, ANGPTL3, FGF12, CFI, CDH1, MPO, CXCL12, GRN, MMP2, CCDC80, PPIA, LGALS3BP, HIF1A, ARG1, SNAP25, MATN2, TNFRSF1B, LGMN, GH1, FUT3, DUSP3, NAGK, CD70, RPS3A, LSAMP, COL23A1, LRP1, FUT5, HMGB1, HPX, PLXNC1, ADAMTS5, VWF, RELT, MATN3, NTF4, PDXP, BOC, JAK2, GSN, DDR1, AGER, HAMP, RNASEH1, CCL24, EPHA2, NID2, FGF1, DCN, AGRP, IGFBP6, KIR3DL2, CCL22, REG1A, NR1D1, KIRREL3, HEMK2, FGF10, ACVRL1, PLG, PDE1A, FGF5, HSP90AB1, TYMS, KRT18, INHBA, EEF1B2, GNLY, TBK1, CLEC7A, AIMP1, SLAMF7, AURKA, SEMA3A, ECE1, PPIB, ALDOA, TACSTD2, HGFAC, CCL28, BMP1, ADIPOQ, PPY, BMPR2, BCL2, CFD, NOTCH1, CTSH, FGF6, IL1RN, IMPDH2, ECM1, B2M, GFRA2, CSF1, KLRK1, METAP2, CD226, PDPK1, OAS1, MMP8, BMPR1A, MAPK12, CAST, VIP, TLR2, TPT1, EFNB3, FOLH1, DNAJB1, AKT2, DPP7, CDC42BPB, TNFSF11, CRISP3, PRSS27, EPOR, NMT1, CA4, MDH1, ARID3A, IL22RA1, PLA2G2A, VEGFA, STX1A, CMPK1, ZAP70, DPT, DNAJC19, HNRNPA2B1, CKB, MSR1, C6, CRTAM, CNDP2, FLRT3, SPHK1, IL10, HAAO, IL2RG, NR3C1, PRSS3, CNTN1, RTN4R, EIF5A, HSD17B10, IL12RB2, GPD1, SERPINA7, CADM3, PAK3, SIGLEC7, ARSA, KIR3DS1, SERPINA5, EPO, CKAP2, MMP10, IL17RB, HINT1, ADAM12, LEP, AGR2, TNC, TNFRSF19, KDR, CA2, LRP1B, CDC37, NANOG, IL37, EPHB2, GPT, CD93, CPNE1, PLA2G1B, PDIA3, RB1, HAPLN1, PA2G4, INSR, PDGFB, IL9, MCL1, CD109, EFNA4, PEBP1, PTEN, FGF18, CD274, KLKB1, PIAS4, CST5, SFTPD, COL8A1, FCN3, RSPO2, PROS1, MAPK13, FSTL1, HBEGF, NTRK2, SOST, CASP10, IFNL2, CA7, CCL14, PTPN1, TNFRSF13B, FGF23, CA3, F10, CTSD, ESR1, MIA, ERBB3, RPS27A, PTPN2, TAGLN2, KPNA2, ENG, CST6, TNNI3, IL20RA, GPI, PCNA, CDH5, ANGPT2, PDE4D, AHSG, CHIT1, MUC1, CDON, IGFBP7, CXCL13, ERP29, MMP1, CSF3, CHEK1, PRDX5, ADAMTS15, JAG2, DDC, PPP3R1, COL18A1, ESM1, NRG1, MEPE, MAPT, IL11, MAPKAPK2, MMP16, CTSS, CSK, PARK7, RARRES2, EPB41, TNFSF12, IL5RA, CCL13, PRL, IFNA10, FGF20, PAK6, PTK2, CFC1, SPARCL1, CTSC, DCTPP1, ADGRG5, PCSK7, SHC1, SCT, IL36B, PRDX1, BMP6, RBM39, CHI3L1, HMOX2, IRF1, CTSF, SPINT1, IGFBP3, RBP4, NTRK3, MAPK14, TNFRSF6B, TNFRSF4, CTSE, CHGA, CBX5, FLT4, IGFBP1, MMP3, STAB2, MYBPC1, UFM1, CTSZ, GZMH, CST7, MST1, CD83, PDXK, GFAP, EIF4G2, CLEC4M, GPC2, SPARC, ADAMTS4, CMA1, TNFRSF9, TPSG1, IL17B, PGM1, IL10RA, IGF1, MMEL1, SCGB2A1, TNFRSF11B, PDE2A, IGFBP5, BID, TNFAIP6, EIF4H, FGF4, SHH, KYNU, COLEC12, CNDP1, PRSS1, FGFR4, UCHL1, MET, TPM4, MBD4, FGF9, ACAN, CX3CL1, PRLR, KPNB1, FN1, APOM, PKM, IL18BP, EFNA3, CD40LG, MBL2, FGFR3, IFNA2, CTSV, S100A4, CD200, TNF, JAM2, VEGFC, CHL1, PIANP, LIN7B, GHRL, IL6ST, ANGPT1, EREG, ARSB, FLT3LG, FCN1, KLK11, UNC5D, PSME3, HK1, SELE, CAPG, TNFSF4, PTK6, BTC, SERPINA1, EGFR, NBL1, KLK14, NPPA, HAVCR2, IDS, SERPIND1, CTSA, ACVR1B, NCR3, APOA1, VTN, GZMB, PSMA1, PRSS22, FGFR1, RPS6KA5, FGF19, TGFBR2, KLK12, STK16, CCL21, BCAM, PDGFA, ARPP19, NTN1, IL17D, OPCML, CCL3L1, YWHAZ, BAD, TK1, CFHR5

Column: 12931_2021_1860_MOESM1_ESM.xlsx-Top_25_up_and_down-Gene
Caption: Using cutoffs of **1**  Additional file 1. Differential protein expression in plasma of IPF patients compared to healthy controls
Genes (48): H2AZ1, MDK, CCL17, FRZB, CA6, PLA2G2A, CCL4L1, BCAN, CCL25, IL33R, CCL21, GFRA1, REG1A, CXCL11, CKM, CCL5, CD177, EPO, CTSD, MAP2K4, RSPO3, LDHB, BMPR1A, NPPB, CHI3L1, H2AC25, CA3, GFAP, THBS2, ICAM5, ANGPT2, UNC5D, SAA1, TIMP1, CCL28, TLR4, PRL, SPON1, IGFBP2, OLR1, CXCL9, TNFSF12, PRSS2, ACY1, RETN, CCL11, PDGFB, AKT2

Column: 12931_2021_Article_1860.nxml--Gene
Caption: FDR ≤ 0.1, we identified 53 genes commonly regulated in lung and plasma, with 3**4**  Top proteins commonly downregulated in both lung tissue and plasma of IPF patients compared to healthy controlsIL1RL1IL1R2S100A12IL18R1CD177RETNTNNT2FSTL3HIST2H2BE
Genes (9): H2BC21, CD177, IL18R1, S100A12, IL1R2, TNNT2, RETN, FSTL3, IL33R
